Paper: PMC4853852
Source: Rummagene, which extracts columns of genes from supplementary tables. Genes are given as human symbols even where the study used another organism, and not in the table's order.

Column: 13073_2016_Article_282.nxml--Name
Caption: eight KR clusters showed statistically significant enrichment (nominal P-value ≤ 0.05 and FDR ≤ 0.**2**)  Gene set enrichment analysis of KR-PAM clustersIRS1E2F3ACTN1HMGA2NUAK1DLL1SKIRASA1
Genes (8): ACTN1, DLL1, E2F3, HMGA2, IRS1, NUAK1, RASA1, SKI
